Source: Rummagene, which extracts columns of genes from supplementary tables. Genes are given as human symbols even where the study used another organism, and not in the table's order.

Genes (50): GBE1 HSPA5 RPL21 LGALS3 SQSTM1 PLOD2 SLC39A14 SLC6A6 PPP1R15A HILPDA SERTAD1 PFKP SLC2A1 GDF15 UFM1 ENO2 ANXA2 DDIT3 TRIB3 XPOT SLC2A3 ADM ASNS WARS1 NDRG1 CDKN1A LDHA AKAP12 ATF3 P4HA1 VIM DNAJB9 TRAM1 CA9 PGK1 EGLN3 NRN1 BNIP3L HSPA9 ANGPTL4 FTL MT1X IGFBP3 GOLT1B EPAS1 NAMPT INSIG2 ERO1A HERPUD1 BNIP3
Column: noaf113_suppl_supplementary_tables_s1-s5.xlsx-S2-MES2-like

Genes (50): PRDX6 MGST1 CLIC1 ACTN1 SERPINA3 NPC2 EFEMP1 FN1 CLIC4 EMP3 SERPING1 SPP1 CTSB S100A10 APOE IFITM3 TUBA1C C1R SOD2 NAMPT MT2A TAGLN2 C3 S100A11 EMP1 A2M GFPT2 C1S MGP TCIM NNMT MT1E S100A16 WWTR1 PLP2 TIMP1 CHI3L1 GJA1 RCAN1 ANXA2 IGFBP7 ANXA1 VIM LGALS3 MT1X GSN TNFRSF1A CD44 LGALS1 SERPINE1
Column: noaf113_suppl_supplementary_tables_s1-s5.xlsx-S2-MES1-like

Genes (39): SLC1A3 DBI AQP4 EDNRB ATP1B2 PRCP F3 S100B TMT1B SPARCL1 CLU HEY1 PMP22 ATP1A2 AGT SPARC GFAP HOPX RAMP1 NDRG2 S100A16 RAB31 CST3 FABP7 PCDHGC3 GATM ANXA5 TSPAN7 MT3 TTYH1 PLPP3 MLC1 HEPN1 PLTP PON2 BCAN PTPRZ1 GPM6B PMP2
Column: noaf113_suppl_supplementary_tables_s1-s5.xlsx-S2-AC-like

Genes (49): CA10 PTPRZ1 APOD TNR PLLP VCAN RAB31 FGF12 DBI GPM6B TNS3 THY1 EPB41L2 PHYHIPL NEU4 PACC1 PCDHGC3 PLPPR1 RTKN LIMA1 P2RX7 PLP1 BCAN CNP CNTN1 ALCAM PSAT1 RNF13 PGRMC1 FIBIN NLGN3 GPR17 SCRG1 BCAS1 SCD5 PLAAT1 CADM2 FXYD6 FABP5 LMF1 GPR37L1 SERINC5 NKAIN4 OLIG1 LHFPL3 OMG PMP2 TTYH1 SIRT2
Column: noaf113_suppl_supplementary_tables_s1-s5.xlsx-S2-OPC-like

Genes (50): PCBP4 TCF12 ADGRG1 TSPAN13 HES6 DLL3 PFN2 TUBB3 DLL1 ELAVL4 SEZ6 NEU4 SOX11 AMOTL2 ABAT SEZ6L FXYD6 TNR MARCKSL1 CHD7 DCX LRRN1 BTG2 GLCCI1 SHD NPPA MYT1 TUBA1A JPT1 DBN1 MAP2 SCG3 TAGLN3 HIP1 STMN1 PTPRS MLLT11 ELMO1 BCAN LMF1 NXPH1 OLIG1 CD24 MEST SOX4 ETV1 SERINC5 BEX1 ASCL1 GRIK2
Column: noaf113_suppl_supplementary_tables_s1-s5.xlsx-S2-NPC1-like

Genes (46): GNG3 TUBB2A TAGLN3 DDAH2 SOX11 FNBP1L BLCAP CRABP1 IGFBPL1 CD24 NFIB ELAVL4 SNAP25 KIF5C DLX5 JPT1 TUBB3 MLLT11 PAK3 NFIX CD200 PKIA DBN1 KIF5A SOX4 STMN1 CEP170 TCF4 LBH ENO2 UCHL1 SEPTIN3 DPYSL3 DPYSL5 STMN4 RBFOX2 RND3 NREP MAP1B DYNC1I1 NSG1 DCX NDRG4 STMN2 ATP1B1 NSG2
Column: noaf113_suppl_supplementary_tables_s1-s5.xlsx-S2-NPC2-like

Genes (29): MCM7 ASF1B MELK RNASEH2A GINS2 MCM2 RAD51AP1 H4C3 CENPM CDC45 CDCA5 AURKB TK1 CCNE2 PCLAF ZWINT PKMYT1 RRM1 DUT TMEM106C MCM4 CENPU FEN1 RRM2 MCM3 CKS1B PCNA CENPK GMNN
Column: noaf113_suppl_supplementary_tables_s1-s5.xlsx-S2-G1_S

Genes (45): CKAP2 TACC3 TMPO KIF20A SPAG5 HMGB3 TUBA1C OIP5 KIF2C H2AZ1 CCNA2 BUB1 TROAP RACGAP1 KPNA2 GPSM2 RANGAP1 KNSTRN PLK1 KIF11 AURKA TTK ANP32E KIFC1 CCNB1 BUB1B REEP4 NCAPD2 CCNB2 ECT2 KIF4A MXD3 CKAP2L ARL6IP1 CDC20 CENPF CDCA3 MZT1 PSRC1 FOXM1 CDC25B SMC4 TUBB4B CDCA8 ARHGAP11A
Column: noaf113_suppl_supplementary_tables_s1-s5.xlsx-S2-G2_M

Genes (160): PPP2R2B NHSL1 STK33 ZNRF3 ARHGEF26 VCAN GNA14 MTSS2 ENTREP1 SLC1A3 MEIS2 EPHB1 OPHN1 SLC38A1 ADGRA3 NKAIN3 DPP10 MMD2 TRPS1 CRB1 DRC11 GLIS3 TENM2 RORB SLC16A9 MED12L NRXN1 TMEM178B ZNF98 CADM1 CDH4 GPM6A NAV3 RTL3 PTPRZ1 ALDH1L1 CHL1 SLC14A1 HPSE2 KCNMA1 GFAP C1orf21 ZHX3 AQP4 SLC1A2 RYR3 TNC FAT3 CDHR3 NRG3 PDE4DIP DCLK2 EYA2 ABLIM1 LMO3 TNIK RPS6KA2 NRCAM CAMK2G CTNND2 TRPM3 NPAS3 ATP13A4 NEBL ALDH1A1 PITPNC1 DCLK1 CABLES1 CNTN1 MGAT4C WWC1 DGKG LGI1 ACSS1 ASTN1 SAMD4A PALLD RFX4 ANGPT1 ADRA1A TPD52L1 BRINP1 FGFR3 ITPKB BMPR1B NTRK2 SHROOM3 DDAH1 PRKCA MGST1 ST8SIA1 APC GPR75-ASB3 CDH20 ARHGEF4 RANBP3L ACSBG1 CTNNA2 MAOB ADGRV1 HIF3A AHCYL1 IRAG1 LMNTD1 PRDM16 DOCK7 GABRB1 SLC4A4 ADCY2 ITGB4 NPL MAPK4 SLC25A18 DPYSL3 NTM TNRC6A ERBB4 STON2 AHCYL2 DNAH7 SPON1 RFX2 GLI3 WDR49 FUT9 DAAM1 CARMIL1 LSAMP FMN2 DAPK1 SERPINI2 RGMA ASPH TPST1 KCNN3 MAPK10 ADCY8 CD44 LRIG1 ACOT11 MAP3K5 GJA1 SFXN5 PAMR1 DTNA EFEMP1 GABRA2 ASTN2 TENM4 MSI2 SOX6 ANKFN1 CLU SERPINE2 COL21A1 LRP1B RGS20 AGBL4 SLC7A11 SORBS1
Column: noaf113_suppl_supplementary_tables_s1-s5.xlsx-S2-Astrocyte

Genes (185): CACNA1B ABTB3 NETO1 SCN1A TMEM132D CCSER1 NRG3 SLC44A5 GRIN2B GABRG3 NXPH1 SHISA9 CDH12 SORCS1 VWC2 ERBB4 RIMS1 ADGRB3 KAZN ZNF804B MTUS2 OPCML LRP1B DSCAM GRM5 FSTL5 DLGAP1 PPM1E PLCB1 KCNB2 SYT16 CSMD3 SLC24A3 NELL2 ARPP21 GALNTL6 GRIA4 FGF14 PCDH15 GRIK1 CELF4 GRIN2A XKR4 HECW1 FGF12 NBEA GALNT17 CACNA1D MYO16 CACNG2 GRIK2 ATRNL1 GRM7 OXR1 TRHDE VWC2L CACNG3 TENM2 NELL1 CDH13 PAK3 ROBO2 SRRM3 OLFM3 ATP8A2 ASTN2 SYNPR KCNQ3 CADPS PTPRT PTPRO KCNJ3 GRIP1 THRB KCND2 PCDH11X GABRB2 UNC79 GRM1 NRXN1 TENM1 SPTBN4 LINGO2 IQCJ-SCHIP1 SGCZ CALN1 CACNA1E PTPRN2 SHANK2 GABBR2 DAB1 EPHA6 MYT1L SRRM4 SNTG1 KCNC2 KIF26B SLC35F3 CHRM3 ELAVL2 ANKS1B KCNIP4 MACROD2 ZNF385D PCLO ASIC2 NMNAT2 EPHA5 DGKI HCN1 PCSK2 GRIA1 ROBO1 GRIA2 NALF1 CNTN4 MDGA2 DNM1 KHDRBS2 LRFN5 SLC4A10 CRACD CDH9 FRMPD4 CACNA1A SNAP25 SEZ6L KCNH7 KIAA1217 TENM3 PHACTR1 CAMK4 RBFOX1 PCDH7 SYN2 NRG1 CNTNAP5 LRRTM4 KCNQ5 GABRB3 ADARB2 SYN3 DLGAP2 CDH8 LRRC4C RIMS2 UNC5D ST6GALNAC5 KCNJ6 NEGR1 KCTD16 RALYL HS6ST3 ZNF804A SLC8A1 CDH18 TIAM1 CNTN5 CSMD1 SYT1 PLXNA4 TENM4 TMEM108 GRIN1 ZMAT4 RYR2 TMEM132B LRRTM3 FRMD4A RBFOX3 SNRPN AGBL4 ANKRD30BL RAB3C GRIA3 ERC2 CNTNAP2 RGS7 LRRC7 STXBP5L TMEM178B SLIT2 NRXN3 KSR2 TAFA2
Column: noaf113_suppl_supplementary_tables_s1-s5.xlsx-S2-Neuron

Genes (202): MAP4K4 IL1RAPL1 CDH19 DOCK3 MYO1D FRYL TF PALM2AKAP2 KCNH8 LPAR1 GNAO1 FOLH1 MAP7 RETREG1 HHIP CNDP1 CNP FUT8 PLPPR1 OTUD7A SCD GPM6B CTNNA3 PXK PLD1 APLP1 DNAJC6 COL4A5 GNAI1 DIP2C ARFGEF3 SH3TC2 ERBIN ATG4C SPOCK3 ZNF365 ENOX1 TTLL7 MAP4K5 CDK19 MAPT KLHL32 SYNJ2 PEX5L MBP QDPR LPGAT1 LRP2 AGTPBP1 HECW2 UGT8 PDE4B ST18 ANK3 TRIM2 SLC5A11 TMEM144 DOCK10 ELMO1 KLHL4 TMTC2 PLEKHH1 SLCO1A2 AK5 EDIL3 GPRC5B RNF220 PLP1 ASPA PHLPP1 ZDHHC20 GPR37 QKI CERCAM MOG SLAIN1 ENPP2 COBL PTPRD CNTN2 LRRC7 NECAB1 ANO4 PCSK6 SRCIN1 MVB12B AKAP6 CCDC88A CDK18 GLDN FAM124A KIF13B PIP4K2A NFASC AMER2 FAM107B COLGALT2 CCP110 NALCN ROBO1 PDE1C ABCA2 DIP2B PDE1A MAN2A1 GAB2 DOCK5 P2RX7 RTN4 PSEN1 GRIA4 CREB5 DSCAML1 ZDHHC11B CLDND1 ARAP2 NKAIN2 C12orf76 FRMD4B ZEB2 PLCL1 SYNDIG1 TMEFF2 TPPP ANK2 NCAM1 ABCA8 DPYD ATP1B1 PCDH9 DNM3 DPYSL5 REPS2 TMEM165 RNF144A SH3GL3 ZNF536 PLD5 DLG2 SHROOM4 CLMN IGSF11 FGFR2 PIEZO2 POLR2F LANCL1 PRUNE2 BIN1 SLC22A15 SIK3 SLC44A1 NLGN1 NEO1 MAGI2 KCNMB4 BCAS1 CD22 PPP2R2B SHTN1 CARNS1 RAB40B GRID1 FMNL2 MAL MOBP CNTNAP4 VRK2 ANKS1B SGK1 LIPA FRMD5 GAB1 SEMA4D NCAM2 KIF6 SPOCK1 C10orf90 OSBP2 NINJ2 UNC5C LAMP2 ATP8A1 ARHGAP21 ALCAM NCKAP5 MYRF SLC24A2 LGR5 HS3ST5 ANLN CADM2 LMTK1 MEGF10 SCD5 NRXN3 YPEL2 CLASP2 DLG1 FA2H PLAAT3 KIRREL3 ATP10B
Column: noaf113_suppl_supplementary_tables_s1-s5.xlsx-S2-Oligodendrocyte

Genes (171): CA10 RALYL CNTNAP5 ASTN1 TAFA1 MEGF11 GRIK1 ZFPM2 MYT1L KCNMA1 SNTG1 BCAS1 NLGN4X RIMS1 RNF150 TMEM163 DLGAP1 ATRNL1 COL11A1 THRB ESRRG CSMD2 STK32A CDH18 GRIA4 DAB1 PLPPR1 CDH10 ADAMTS17 MAP2 TMEM132B KCNIP1 LRP1B LHFPL3 GRIA2 KIF26B KCND2 SORCS1 NLGN4Y DCC NXPH1 BRINP3 NALF1 KIAA1217 TMEM132C NTNG1 NRCAM PDZRN4 C1orf21 TRIM9 ARPP21 CACNA1A CNTN3 LRRC7 KIF13A HECW1 LRRTM3 ADGRB3 SGCD SEMA3E MDGA2 CACNG4 GRM5 SHISA9 DGKI TMEM132D TNK2 XKR4 CSMD1 ERC2 SCN9A STXBP5L SLC44A5 CDH13 COL9A1 KCNIP4 SCN1A KCTD16 PCDH7 GRID2 IL1RAP SLC24A3 KAT2B ZDHHC14 PTPRZ1 ZNF804A RIT2 ALK TENM1 TOX NELL1 OPCML MYT1 SCD5 EPN2 ANKS1B RIMS2 NRXN1 ERBB4 TMEM108 PLPP4 LRRC4C LSAMP NEGR1 SLC35F1 PID1 DGKG DPP6 FGF14 NLGN1 ZNF462 SCN3A DSCAM DNER RAB31 ATP13A4 TNR GALNT13 LRRTM4 MMP16 KAZN LRRN1 SHC3 UNC79 CSMD3 GLCCI1 CHST11 CNTN1 UNC80 LUZP2 GRIN2B PTPRT FGF12 VCAN XYLT1 ADGRL3 ADARB2 PRKG2 POU6F2 GSG1L TAFA2 SGCZ SEMA5A NOVA1 KHDRBS3 RBFOX1 ITGA8 OPHN1 SORCS3 PCDH15 RGS7 CSRNP3 CHST9 GRIA3 STK32B SLC2A13 SNAP91 GRIK2 MYO16 MACROD2 HS6ST3 CHL1 GRM7 SMOC1 LRFN5 SOX6 NOL4 SEZ6L FERMT1 SLC8A1 PDZD2
Column: noaf113_suppl_supplementary_tables_s1-s5.xlsx-S2-OPC

Genes (127): CHSY1 PPFIBP1 NOSTRIN KLF2 A2M SORBS2 NPIPB5 BACE2 ANKS1A RPGR MT2A AFDN SPOCK2 CCNY MFSD2A PECAM1 RBMS2 PDE10A RUNDC3B HLA-E PARVB ADIPOR2 SLC1A1 ITGA1 TGM2 ANXA3 MYO10 JCAD CPNE8 ST6GAL1 SLC39A10 ELOVL7 THSD4 PLXNA2 PRKCH IRAK3 KIAA1549 CNOT6L NXN ATP10A CEMIP2 BSG GPCPD1 EGFL7 ERG VWF TMEM132C AP3S1 GALNT18 SEC14L1 IGF1R WWTR1 MEF2A PDXK EPAS1 CYYR1 XAF1 EMCN ESYT2 CGNL1 ADGRF5 FLT1 RNF144B SHANK3 HMCN1 ZNF366 SLC7A5 MECOM ABCB1 SYNE1 RAPGEF4 USP6NL RIMKLB FLI1 ATP7B ARHGAP31 ANGPT2 CCDC85A SGPP2 SLCO4A1 ABCG2 SLC2A1 SLCO2B1 CMTM8 MYRIP ST6GALNAC3 SLC7A1 CRIM1 TBC1D4 ANO2 GPR85 PTPRB SMAD6 RAPGEF2 SCARB1 AKAP12 PLEKHG1 PAM LMBR1 ST8SIA6 TMSB10 PTPN14 CD34 PRICKLE2 PTPRG LEF1 CDYL2 EPHA4 NR3C2 NEDD9 PTPRM TFRC DOCK9 ITGA6 ACER2 DIPK2B SLC16A1 INPP5D PODXL RAPGEF1 GRB10 HERPUD1 CLDN5 INSR BTNL9 ADGRL4 NOTCH4
Column: noaf113_suppl_supplementary_tables_s1-s5.xlsx-S2-Endothelial

Genes (87): PKNOX2 PRICKLE1 ALDH1A2 PDZRN3 PRKAG2 BICC1 KCNK2 AKR1C2 C7 JAK2 TBX18 TMEM132C F3 PRRX1 LTBP2 KCNIP1 ZEB1 CELF2 ABCA9 GHR COLEC12 ADAMTS12 FGF13 NTRK3 SLC16A12 CDH11 ANTXR2 FRMD6 RBMS3 FNDC3B COL12A1 COL15A1 USP53 RORA FAM20A VIT COL6A3 CLMP PIAS1 LAMB1 HCN1 NID1 TGFBR3 ABCA10 FHL2 NAV2 LAMA4 TNFRSF19 ROR2 DCN PID1 NR2F1 CENPP COL1A2 THBS1 TNXB FMO2 CEMIP ITGA8 SLC6A20 ABCA6 KAZN ABCA8 LAMA2 APOD LAMC1 SLC7A11 SRPX2 SYNPO2 ENTREP2 CYP1B1 MAMDC2 MCTP2 GPC3 CPED1 FLVCR2 ACSS3 SVIL C1S ATRNL1 FBN1 NKD1 ISM1 FBLN1 LAMC3 FLRT2 FOXP2
Column: noaf113_suppl_supplementary_tables_s1-s5.xlsx-S2-Perivascular_fibroblast

Genes (126): LAMA2 PID1 AXL GPC5 TBX15 EBF1 INPP4B PARD3 LZTS1 PRKG1 DLC1 NR2F2 CALD1 SNTB1 COL4A4 UST ABCC9 CTDSPL SLC6A12 COL4A1 KCNT2 MYO1B AGRN COXFA4L2 SEMA5A DISC1 CCDC102B C1QTNF1 CDH6 RHOJ TRPC3 ITIH5 ARHGAP6 ATP1A2 PTEN CRISPLD2 CNTN4 PAG1 PIK3CD CACHD1 KCNE4 SLC19A1 GRM8 TRPC4 PDE7B ISYNA1 THSD7B PTH1R GRAMD2B COL5A3 SH3RF1 DOK6 BTBD9 DENND2A COL4A3 PTPRK P2RY14 DAB1 NID1 SGIP1 GRM3 LIN7A ZIC1 RNF152 PTN ADGRD1 PDGFRB ATP1B3 SLC12A2 CYTH3 EPS8 RIPOR3 LAMC3 ZFHX3 PDE5A RBMS1 GJC1 EPB41L3 PLXDC1 COL4A2 SMOC2 COLEC12 CDK14 CACNA1C DNAH11 SLC6A1 ENPEP RGL3 KALRN ADARB2 DGKB PCBP3 GRK5 CYSLTR2 CPM PRELP MPPED2 BLTP1 EDNRA SLC6A13 FRMD3 SLC38A11 ARHGAP42 PDE3A KLHL29 SLC20A2 TFPI SHISA6 ARHGAP10 FOXP2 LPL TBX2 ZEB1 NOTCH3 SLC30A10 GUCY1A2 DCN RORA SLC6A17 SNRK SLC12A7 DACH1 CERS6 HES4 PLCE1 RGS5
Column: noaf113_suppl_supplementary_tables_s1-s5.xlsx-S2-Pericyte

Genes (75): CACNB2 ADCY3 RCAN2 COL4A1 MFGE8 KCNAB1 SLIT3 TAGLN SETBP1 PRKG1 ADIRF ARHGAP10 EBF1 MYH11 COL4A2 TBC1D1 SH3RF3 DYNC1I1 COL18A1 FILIP1 TBX18 MSRB3 TPM2 MCAM PLCE1 SLC38A11 TBX2 PIP5K1B JAG1 NIBAN1 ACTA2 PPM1L SLC8A1 INPP4B RNF152 PHLDB2 KIRREL1 DMD ARHGAP6 HSPB1 NOTCH3 LTBP1 TIMP3 TMEM131L NTN4 CACNA1C PTP4A3 SORBS2 MYL9 MYOCD ADAMTS1 SLC22A3 RGS6 CRISPLD2 PDE3A LPP CARMIL1 ZBTB7C NHS ITGA8 FHL5 ACTB CALD1 SYNPO2 DSTN FRY RBPMS C11orf96 ZFHX3 IGFBP4 FLNA RYR2 PDLIM5 LMOD1 EPS8
Column: noaf113_suppl_supplementary_tables_s1-s5.xlsx-S2-SMC

Genes (144): FGD3 DOCK2 BTG1 NKG7 NIBAN1 PRKCQ ADGRE5 PARP8 SKAP1 P2RY8 PLCL2 PCNX1 CNOT6L CBLB IL7R GLCCI1 DOCK8 SPON2 PDE7A TTC39C ETS1 KCNQ5 PCNX2 ANKRD44 INPP4A PCED1B ARHGAP15 THEMIS DIAPH1 RESF1 ZC3HAV1 SIDT1 PRKCB KLRD1 PPP2R5C SYTL3 APBB1IP LITAF IFI16 KLRF1 LCP2 ARHGAP25 ITK SAMSN1 RUNX1 NCALD CYTIP STIM1 PRF1 AKNA IKZF1 PDGFD FYB1 AOAH VAV3 BCL11B GNLY PYHIN1 RUNX3 GNG2 SLC16A7 ITGAL MBNL1 SCML4 CCND3 DOCK11 STK10 EPB41 IQGAP2 MCTP2 RASA2 EML4 SLA CD226 TMC8 CCDC88C SLFN12L TMEM181 MYBL1 STK4 MYO1F PTPN22 CD53 RASA3 TNFAIP8 FYN CD6 CYFIP2 CYRIB ITGA4 TRERF1 GRAP2 PTGDR IKZF3 ZNF831 NFATC2 SLAMF6 DTHD1 BCL2 TXK RHOH CD96 KCNAB2 RAP1GAP2 LCK HLA-B RNF213 TMEM131L PIK3R5 MDFIC STAT4 CELF2 PTPRC RASGRP1 CRYBG1 CXCR4 ERN1 PRKCH RUNX2 RASSF3 PDE3B CD247 SMAP2 CAMK4 CHST11 RIPOR2 CDC42SE2 SAMD3 TC2N IPCEF1 CLEC2D RABGAP1L LCP1 ATM KLRC4-KLRK1 CARD11 TRAF3IP3 STK17B ZFP36L2 EMB GPRIN3 SLC38A1 STK17A TOX
Column: noaf113_suppl_supplementary_tables_s1-s5.xlsx-S2-T_cell

Genes (14): SIGLEC8 TAL1 BIN1 BHLHE41 ADORA3 CCL4 KLF2 SALL1 NAV3 SPRY1 ADRB2 SLC1A3 P2RY12 RHOB
Column: noaf113_suppl_supplementary_tables_s1-s5.xlsx-S2-TAM-MG

Genes (52): HLA-DMB PDE4B HLA-DRB5 TNFSF13 CREM TGFBI MS4A6A IQGAP1 IL1RN TMEM123 CD74 VOPP1 CYRIA ARG2 SLC66A3 CIB1 CIITA THBD FGR MS4A7 BHLHE40 NFIL3 TREM1 CD93 DOK3 DSE FOSL2 PIM1 GPR132 SH3BGRL IL10 IFITM2 HLA-DQA1 FXYD5 MXD1 PLAC8 KYNU SYNGR2 EMB CYTH1 ITGA4 LYZ CYBB S100A11 PLBD1 GPR65 SAMHD1 PTPN7 SPINT2 FPR3 METRNL PLTP
Column: noaf113_suppl_supplementary_tables_s1-s5.xlsx-S2-TAM-BDM

Genes (35): MOBP C1QC HLA-DRB1 SPP1 CCL4L2 NCKAP1L CCL4 HLA-DRB5 CCL3 IL1RN ALOX5AP HLA-DRA KLF4 CCL20 CYBA SAMSN1 HLA-DPA1 FCGBP GIMAP7 FCER1G HLA-DQA1 CD74 RGS1 ERMN TYROBP S100A9 S100A8 C1QB ITGB2 C1QA APOC1 IER3 MRC1 S100A4 AIF1
Column: noaf113_suppl_supplementary_tables_s1-s5.xlsx-S3-Neoplastic_cells

Genes (25): PDGFA SUMF2 IFI44L CHCHD2 HLA-E LANCL2 LFNG HOPX CHST8 NIPSNAP2 CCDC80 TRPM3 B2M NOS2 HLA-B CCT6A PHKG1 ISG15 DCN IFI6 PSPH CNR1 MRPS17 MDK BST2
Column: noaf113_suppl_supplementary_tables_s1-s5.xlsx-S3-Unnamed_2

Genes (35): COL20A1 SOX8 ITM2A GRIA2 GLCCI1 TNK2 OLIG1 FERMT1 NEU4 APOD NKAIN4 CADM2 SCG3 DLL3 RBP1 TSFM SHD CDKN2A TNR VIPR2 ASCL1 RGCC SCRG1 SMOC1 SNCA SNX22 TMEM100 COL11A1 MARCHF9 PLLP BCAN VCAN CDK4 FGF12 OLIG2
Column: noaf113_suppl_supplementary_tables_s1-s5.xlsx-S3-Unnamed_3

Genes (16): DAPL1 TNS3 PLP1 BCAS1 SIRT2 PPP1R14A S100A1 CDKN1C PTGDS MPZ SOX10 TUBB4A TF MBP CLDN11 MAG
Column: noaf113_suppl_supplementary_tables_s1-s5.xlsx-S3-Unnamed_4

Genes (45): SLC35E3 HES6 SYT1 DLX5 STC1 SOX4 RPRM SYP KLHL35 HMGA2 PEG10 BHLHE22 NSG2 MDM4 KLHDC8A INSM1 KISS1 DTX3 CELF4 PCP4 CHD5 STMN1 ATP1B1 DCX MYT1L NSG1 AGAP2 SNRPE GADD45G STMN4 TSPAN31 LY6H TMSB15A DLX2 ENC1 ARX SOX11 BASP1 NHLH1 ELAVL4 NNAT HAP1 AVIL STMN2 THSD7A
Column: noaf113_suppl_supplementary_tables_s1-s5.xlsx-S3-Unnamed_5

Genes (46): PCLAF CKAP2 C21orf58 CKS2 CENPE FBLN1 CENPU TYMS RRM2 PRC1 SVIP GTSE1 SCGB1D2 SGO2 ASPM AURKA TUBA1B UBE2C AURKB PTTG1 CLSPN SGO1 APOLD1 ECRG4 CENPA UBE2T HMGB2 HMMR FRZB DRC11 BIRC5 H4C3 MYBPHL TOP2A PERP ARL6IP1 NUSAP1 TPX2 NUF2 CENPF RARRES2 PIF1 CCNB1 DLGAP5 MKI67 HMGN5
Column: noaf113_suppl_supplementary_tables_s1-s5.xlsx-S3-Unnamed_6

Genes (18): CHORDC1 ARC ZFAND2A SERPINH1 HSPA6 IER2 CCN1 ATF3 FOSB BAG3 HSPA1B ZFP36L1 HSPB1 HSPH1 HSPA1A SLC5A3 ZFP36 DNAJB1
Column: noaf113_suppl_supplementary_tables_s1-s5.xlsx-S3-Unnamed_7

Genes (24): IFI27 HES1 RSPH1 CIMAP3 CAPS PGAM2 CFAP300 CFAP90 MORN5 EFHC1 CCDC146 ANXA1 TPPP3 HOATZ CFAP144 GABRG1 CFAP276 CRB2 SPMIP6 OTOS SPEF2 DYNLT5 CFAP126 MGST1
Column: noaf113_suppl_supplementary_tables_s1-s5.xlsx-S3-Unnamed_8

Genes (30): AEBP1 TAGLN AQP4 KCNN3 IGFBP7 FXYD1 CRYAB TIMP3 ID4 GJA1 LIFR NMB COL5A3 CLU TRIM47 ITM2C HEPACAM SLC14A1 MYBPC1 FAM107A LRRC2 INAFM1 AQP1 ID3 CADPS SPARCL1 ADIRF ID1 GFAP APLNR
Column: noaf113_suppl_supplementary_tables_s1-s5.xlsx-S3-Unnamed_9

Genes (33): MAFB CITED2 IGFBP5 APLN DNAJB9 KISS1R HSPA5 CEBPD SOCS3 JUN NRN1 ZFP36L2 TRIB3 SEPTIN14 CAV1 AKAP12 CEBPB KLF6 FTL NUPR1 VEGFA NPW ATF5 S100A10 MYL9 ERO1A GADD45B JUNB HMOX1 COX7A1 NDRG1 SPINK1 IGFBP6
Column: noaf113_suppl_supplementary_tables_s1-s5.xlsx-S3-Unnamed_10

Genes (20): GPC1 S100A11 S100A6 SPOCD1 TMSB10 ARL4C COL6A2 TPM2 TIMP1 VAMP5 PGM2L1 COL6A1 CITED1 TNFRSF12A VIM PHLDA2 OCIAD2 LGALS1 GAP43 GADD45A
Column: noaf113_suppl_supplementary_tables_s1-s5.xlsx-S3-Unnamed_11

Genes (15): SEC61G NPPC EDN1 HILPDA ANGPTL4 ENO2 VOPP1 PCOLCE2 SPNS2 STAC2 LGALS3 EDN2 EDN3 CA9 COXFA4L2
Column: noaf113_suppl_supplementary_tables_s1-s5.xlsx-S3-Unnamed_12

Genes (35): CP FN1 PI3 FBXO32 FLNA TNFAIP2 TDO2 C1R ARHGAP29 SAA1 CXCL6 NNMT SLPI CXCL1 SOD2 PTX3 GPX3 CD44 EMP1 TCIM FOSL2 GAL AQP9 BIRC3 MMP9 LTF IFITM3 SAA2 PLA2G2A COL1A1 MYLK BEST1 CXCL5 NRP2 CXCL13
Column: noaf113_suppl_supplementary_tables_s1-s5.xlsx-S3-Unnamed_13

Genes (36): DUSP4 COL9A3 EGFR GAS1 CACNA1A ARMC3 MDFI VGF TMEM158 APOE NTM C1QL1 MT3 TTYH1 NTRK2 HMGA1 PDGFRA NES PTN CST3 TTC9B C11orf96 MROH8 FABP7 PLCG2 IGFBP2 NRXN1 SESN3 HES5 CSKMT RIC3 UBE2S PHLDA1 CCND1 IGF2 DAAM1
Column: noaf113_suppl_supplementary_tables_s1-s5.xlsx-S3-Unnamed_14

Genes (48): SCG3 NKAIN4 SAA1 MOBP PAQR6 OLIG1 GAP43 GFAP GPM6B FABP7 IGFBP5 PLP1 APOD BCAS1 NFIB PRSS23 PTX3 S1PR3 KLF4 CHI3L1 COL1A2 FOSB NOVA1 CHI3L2 IGFBP7 MBP MAP1B PDGFRA NFKBIZ PMP2 PTPRZ1 EGFR BEX3 MT3 EGR1 PTGDS LTF PTN ERMN MARCKSL1 SPARCL1 SOX4 IGFBP2 SPARC VGF CLU SEC61G TNFAIP3
Column: noaf113_suppl_supplementary_tables_s1-s5.xlsx-S3-Tumor-associated_macrophages

Genes (24): CENPF CCNA2 CYP19A1 FAM111B PCLAF ESCO2 BIRC5 NUSAP1 GTSE1 TYMS ASPM TK1 CDK1 CKS1B AURKB ZWINT RRM2 HMMR STMN1 TOP2A CEP55 MKI67 PTTG1 UBE2C
Column: noaf113_suppl_supplementary_tables_s1-s5.xlsx-S3-Unnamed_16

Genes (15): APOE TMIGD3 HAMP SPP1 SLPI AK6 APOC1 GNLY PHKG1 PLAC8 CEBPA CKB BIN1 PLCG2 C1orf56
Column: noaf113_suppl_supplementary_tables_s1-s5.xlsx-S3-Unnamed_18

Genes (14): CXCL3 IL1RN G0S2 ANKRD28 CCR7 THAP2 BCL2A1 IL23A DNAAF1 SOD2 CXCL8 TNIP3 CXCL2 CCL20
Column: noaf113_suppl_supplementary_tables_s1-s5.xlsx-S3-Unnamed_19

Genes (35): HLA-DQB2 HLA-DPB1 XCL1 GPAT3 MMP12 AREG CST7 S100B HLA-DRB1 NKG7 HLA-DRB5 TACSTD2 CLEC10A CCL17 CD1E IL22RA2 HLA-DQA1 CD2 IL32 CD1C FCER1A PPP1R14A CD1A LSP1 GZMB ENHO GZMA KLRB1 JAML HLA-DQA2 HLA-DPA1 CCL5 PKIB LTB HLA-DRA
Column: noaf113_suppl_supplementary_tables_s1-s5.xlsx-S3-Unnamed_20

Genes (27): ISG15 IFIT2 CCL8 IFIT1 NEXN HERC5 ISG20 CXCL9 GBP1 IFI6 MX2 IFIT3 MX1 CXCL10 DEFB1 CALB2 TNFSF10 CCL2 XAF1 CXCL11 RSAD2 IFI44L IFI27 LY6E PARP14 IFITM3 IDO1
Column: noaf113_suppl_supplementary_tables_s1-s5.xlsx-S3-Unnamed_21

Genes (44): FLNA CD36 SOCS3 RBP7 SECTM1 COXFA4L3 RPS4Y1 CFP FCN1 FCAR DOK2 EMP3 CD52 S100A6 GIMAP7 VCAN MGST1 S100A8 LYZ LGALS1 CLEC4E S100A4 RIPOR2 IFITM2 CCR2 LGALS2 CD300E CRIP1 S100A10 RETN S100A9 CYP1B1 CDA TIMP1 CD44 EREG MCEMP1 S100A12 LILRA5 NRG1 PID1 VEGFA NFE2 CLEC12A
Column: noaf113_suppl_supplementary_tables_s1-s5.xlsx-S3-Unnamed_22

Genes (19): ANPEP MXD1 AHR FN1 CLEC5A SEMA6B ANXA2 TGFBI KCNJ15 AHNAK NAMPT ARL4C SLC2A3 SLC16A10 FOSL2 MARCO AQP9 ERRFI1 ADAM19
Column: noaf113_suppl_supplementary_tables_s1-s5.xlsx-S3-Unnamed_23

Genes (18): GAPDH GCHFR VIM LGALS3 FABP5 GPNMB CSTB OTOA TXN NUPR1 CTSL HMOX1 MANF CTSD RGCC FABP3 RAB42 MIF
Column: noaf113_suppl_supplementary_tables_s1-s5.xlsx-S3-Unnamed_24

Genes (15): ANGPTL4 MXI1 TMEM45A NDRG1 BNIP3 HILPDA HK2 ERO1A PLP2 SDC2 CYTIP PLIN2 ADAM8 UPP1 LDHA
Column: noaf113_suppl_supplementary_tables_s1-s5.xlsx-S3-Unnamed_25

Genes (27): SIGLEC1 SLC40A1 LILRB5 SCIN CD93 CCL18 FOLR2 STAB1 RNASE1 CCL13 CD9 TXNIP ID3 IGF1 CD163 IL2RA APOC2 SDS LGMN MRC1 F13A1 PLTP HS3ST2 FCGBP PLA2G7 PCDH12 IL7R
Column: noaf113_suppl_supplementary_tables_s1-s5.xlsx-S3-Unnamed_26

Genes (33): SERPINH1 CCL4 BCO2 ANKRD37 HSP90AA1 IER3 BAG3 PRDM1 ZC3HAV1 FKBP4 ZFAND2A IL1B HSPH1 PMAIP1 MYOZ2 HSPD1 IFRD1 GPR42 DNAJB4 HSPA1B CCL4L2 HSPA6 DUSP2 DNAJA4 IER5 IL6 CCL3L3 DNAJB1 NFKBIA CCL3 HSPA1A CREM RASGEF1B
Column: noaf113_suppl_supplementary_tables_s1-s5.xlsx-S3-Unnamed_27

Genes (32): IFI30 DUSP1 NR4A1 ARID5B ATF3 PADI2 RGS2 PHLDA1 SELPLG ZNF331 ITGAX EGR2 ST6GAL1 SGK1 LMNA CD83 NR4A2 GPR183 NR4A3 HBEGF TFRC CH25H TREM1 RGS1 ACSL1 P2RY12 DUSP6 EGR3 FOS PLEK CDKN1A BTG2
Column: noaf113_suppl_supplementary_tables_s1-s5.xlsx-S3-Unnamed_28

Genes (46): PCNA TUBB UBE2C DUT TOP2A HMGB2 H2BC4 KPNA2 RRM2 CENPE HMMR CENPF TUBA1B CKS2 CDC25B HMGN2 STMN1 CDKN3 TK1 HMGA1 KIF20B H4C3 CCNA2 HCFC1R1 NUSAP1 PTTG1 TUBA1C UBE2S CKS1B CCNB2 H1-5 H2AX BIRC5 CENPM TYMS CDK1 MKI67 ASPM AURKB TPX2 SMC4 CCNB1 MCM7 PCLAF DLGAP5 SMC2
Column: noaf113_suppl_supplementary_tables_s1-s5.xlsx-S3-Tumor_infiltrative_lymphocytes

Genes (43): LAG3 DAAM1 TSC22D1 CTSW NKG7 FXYD2 FABP5 RBPJ HLA-DQA1 ALOX5AP GZMK HLA-DRB5 PTMS TIMD4 CD70 GZMH HLA-DRA ZNF683 PCED1B HLA-DPA1 CRTAM EOMES CST7 CXCL13 ZNF585A TTN HLA-DQB1 HLA-DRB1 HAVCR2 CD27 CD8B AKAP5 CD8A EOGT ITM2C COTL1 NDFIP2 CCL5 HLA-DPB1 TNIP3 VCAM1 DTHD1 GZMA
Column: noaf113_suppl_supplementary_tables_s1-s5.xlsx-S3-Unnamed_30

Paper: PMC12526130 (part 1 of 2)
